Source: Rummagene, which extracts columns of genes from supplementary tables. Genes are given as human symbols even where the study used another organism, and not in the table's order.

Genes (8): ANPEP, CLIC3, EMP1, HOXC4, MAL2, RIN2, STAU2, TRPV4
Column: ijms-26-11900.nxml-Table_1-Gene_2

Paper: PMC12733110
